Paper: PMC11443809 (part 2 of 3)
Source: Rummagene, which extracts columns of genes from supplementary tables. Genes are given as human symbols even where the study used another organism, and not in the table's order.

Column: 12967_2024_5663_MOESM3_ESM.pdf-46-AMBP
Genes (65): ADAM8 ADAMTS15 AGRN APOF CCL22 CD300A CD300E CD302 CD5 CFD CLEC4D CLMP COL15A1 CPM CTSZ EFNA4 FAM20A FCAMR FURIN GHR GUSB HAVCR2 HSPG2 IGFBP4 IL10RB IL6 KRT18 LAIR1 LAMP3 LGALS1 LILRA5 LRIG1 LTBP3 MFAP5 MPO MZB1 NECTIN2 NOMO1 OCLN ORM1 OSM PALM PALM2AKAP2 PI3 PLTP PON3 PRAP1 PTGDS RETN RNASE1 RNASE4 RNASET2 RTN4R SERPIND1 SHISA5 SLC39A5 SMOC1 SSC4D TAFA5 TGFA TNFRSF14 TNFRSF1B VSIG4 WFDC2 YAP1

Column: 12967_2024_5663_MOESM3_ESM.pdf-47-PLAUR
Genes (65): ADIPOQ B2M BSG C1RL C3 CALB2 CCL16 CD27 CD300C CD59 CD72 CD74 CD79B CHCHD10 CKAP4 CLEC6A COL18A1 CREG1 CRHBP CRIP2 DDC DLL1 DPT EFEMP1 EFNA1 F7 FCER2 FETUB FGFR2 GDF15 GPD1 IFI30 IGFBP1 IGFBP6 IGSF9 ITGA5 LCN2 LDLR LILRB4 LMNB2 LTBR NBL1 NOS3 NPDC1 NPPC OGN PAG1 PGF PGLYRP1 PIK3IP1 PRCP PRSS8 PZP QPCT RNF149 SCARB2 SERPINA7 SIRPB1 SIT1 SNCG THY1 TNFRSF10B TNFRSF19 TREM2 TREML2

Column: 12967_2024_5663_MOESM3_ESM.pdf-48-CCL18
Genes (64): ACVRL1 ADH4 ANG ARSA ATRAID BST2 BTN2A1 C19orf12 CA5A CANT1 CAPG CCDC80 CCL7 CCN5 CD38 CEACAM8 CFP CRELD1 CSF3R CXCL17 DPY30 DSC2 EFCAB14 EGLN1 EPHA2 EZR FGA GHRL GSTA1 HJV HLA-E HNMT ICAM1 IFNLR1 IGSF8 IL12B IL16 ITGAV ITIH4 LECT2 LRP11 MAD1L1 MMP9 NT5C1A NUCB2 OXT PLAT POLR2F PRTN3 PSAP RBFOX3 RBP5 RIDA SELE SHBG SIGLEC8 SPON2 SUOX TNFRSF10A TNFRSF11A TNFRSF9 UPB1 VEGFB XG

Column: 12967_2024_5663_MOESM3_ESM.pdf-49-FN1
Genes (64): AHNAK APBB1IP ASGR2 BAIAP2 C1S CA14 CA6 CALCA CCER2 CCL20 CCL21 CCN3 CD22 CD46 CDHR2 CLEC7A CNTN4 CSTB CTSD DDT ERBB4 FABP5 FAM3C FTCD GLA GM2A GOLM2 GPR37 GRN IDUA IGFBP2 IGSF3 IL18BP IMMT ISM1 LCAT LGALS3BP LSP1 MCAM MET MMP8 MXRA8 PCBD1 PIGR PILRA PLA2G15 PRG2 PTS RBP7 SCLY SCRG1 SERPINA3 SERPINA6 SERPINB8 SFRP1 SKAP1 SMOC2 SORCS2 SPINK2 ST3GAL1 TIMD4 TIMP1 TNF TNFRSF8

Column: 12967_2024_5663_MOESM3_ESM.pdf-50-GIGYF2
Genes (64): ADAM12 ADAMTSL2 ADGRG2 ADH1B AHSG AIFM1 AMOT ANGPTL2 APOM BID BPIFA2 C1R CD274 CD4 CDCP1 CHRDL1 CKB CLEC4G CNTN3 COL4A1 CPXM2 CSF3 CTSS CXCL13 CXCL16 EPHB6 ERN1 FABP3 FBLN2 FCAR FNDC1 GAPDH GSTA3 GUCA2A HHEX IL19 IL1RAP IL2RA ITGA11 LBP LBR LY6D NECTIN4 OLR1 PAMR1 PCDH9 PDGFC PENK PHLDB1 PLIN1 PXN REN SORD SPINK6 SSC5D ST6GAL1 TFPI2 TGOLN2 TMSB10 TNFRSF10C TNFRSF12A TNFRSF13B TOMM20 ULBP2

Column: 12967_2024_5663_MOESM3_ESM.pdf-51-IGLC2
Genes (65): ACE2 ADAMTS8 ADGRG1 AREG ARSB B4GALT1 BCHE BMP10 BTN3A2 C4BPB CCL23 CD300LF CES1 CNTN1 CPE CRELD2 CST7 CXCL10 DDAH1 DNMBP DSG2 DTNB DUT EDA2R ELOA ENPP6 ENTR1 EPHB4 F11R FAS FCN1 FCRL1 FGF23 GAST GCHFR HYOU1 KHK LRCH4 LRRC25 MAMDC2 MEGF10 MMP12 NCF2 OSCAR PDCD1 PDZK1 PHOSPHO1 PILRB PON2 PPL RET S100A11 SCARA5 SETMAR SFRP4 SGSH STAB2 SULT2A1 TALDO1 THBD TMPRSS11D TPP1 UMOD WFIKKN2 ZBTB17

Column: 12967_2024_5663_MOESM3_ESM.pdf-52-BAG3
Genes (64): ACP5 ADAM22 AFM AGXT AMN ANGPTL4 APOA1 AZU1 BMPER CCL19 CCL3 CD40 CEACAM16 CELSR2 CFHR2 CFHR5 CLEC14A COCH DMD ESYT2 FGF21 FGR FOLR2 FSTL1 FUOM GIPC2 HDGFL2 HEG1 HIP1R HMOX2 HSPB6 IL18 ITGBL1 KCTD5 KYNU MIA MRC1 MSR1 MYH9 NCAM2 NELL1 PARP1 PKD2 PRND PROK1 PTPRS RGMB RNASE3 SDC1 SELENOP SIGLEC1 SIGLEC10 SIGLEC6 SMAD5 SMNDC1 SPON1 TFF3 TGFB1 THOP1 TXNDC15 VEGFA VNN2 VSNL1 XCL1

Column: 12967_2024_5663_MOESM3_ESM.pdf-53-ZHX2
Genes (65): ACAA1 ACHE ACY1 APEX1 APOD C2 CD80 CD8A CDH3 CFC1 CILP CNTN5 CRLF1 CWC15 CYTL1 DPP6 EGFR ENAH FABP1 FMNL1 FRZB GFER GH1 HAO1 HAVCR1 HS6ST2 JAM2 KIT KLRD1 LAMA4 LEPR LGMN LPL LY96 MSLN MTDH MVK NADK NFKBIE NRCAM NT5E PAXX PLA2G2A PLIN3 PRTG PTP4A3 QDPR RASSF2 RPL14 RRM2 RSPO3 SCAMP3 SFTPA2 SIAE SNRPB2 TAX1BP1 TNFRSF17 TNFRSF6B TNFSF10 TOP2B TPK1 TPR TRIAP1 VASN VIT

Column: 12967_2024_5663_MOESM3_ESM.pdf-54-AOC3
Genes (65): ALDH1A1 ALPP ANXA2 ASAH2 BOC C1QA CD164 CD55 CEACAM19 CHCHD6 CHGA CLEC4A CSDE1 DCXR DLK1 ECHS1 EEF1D ERP44 FCRL5 GASK1A GBP1 GLO1 GPC1 GPKOW GRPEL1 HCLS1 HPSE HSD11B1 IGFBPL1 IL4R INPP5D IRAG2 KIF1C LETM1 LRIG3 MANSC1 MMP7 MNDA NCR1 NOTCH3 NUDT5 PAM PBXIP1 PEBP1 PLSCR3 POF1B PRDX3 RNASEH2A SBSN SCN4B SCPEP1 SEL1L SLMAP SORBS1 SPINK1 SPOCK1 SRP14 STX4 SUMF2 SUSD4 TDP1 TIGIT TNFSF13B TNFSF14 WASHC3

Column: 12967_2024_5663_MOESM3_ESM.pdf-55-STX8
Genes (65): ABL1 ADA2 AHNAK2 ALDH3A1 AMY2A BACC1 BCAN C5 CASC3 CBS CCL14 CEACAM6 CRYBB1 CST1 CTHRC1 DBI DNER DNM3 DTX3 DTYMK EDN1 EIF2S2 EIF4G1 ERMAP FGFBP3 GALNT3 GP1BA GZMA HEPACAM2 HNRNPUL1 HSPA2 IFNGR1 IGF2R IL7R IQGAP2 JAM3 KLK8 KLRB1 LCP1 LRRC59 MEGF9 MSMB MSTN MTUS1 NIT2 NPY PDCD5 PDZD2 PLXDC2 PPP1R12A PSIP1 SCARF1 SEMA4D SLAMF6 SLITRK2 SPINT1 SRPK2 TCOF1 THBS4 THPO TNFAIP2 TP53I3 TXNDC5 VNN1 VSIG2

Column: 12967_2024_5663_MOESM3_ESM.pdf-56-TFF1
Genes (65): ADAM9 ALCAM ATOX1 BAG4 BECN1 BLNK BNIP3L CCL5 CD36 CD6 CD7 CEBPB CEP20 CLEC1B CLIP2 CLUL1 CNST CTBS CTSL CYB5R2 DNAJA2 DYNLT1 ENO3 EPS8L2 ERBB2 ESAM FUS FYB1 GADD45GIP1 GGT1 GLB1 GPRC5C HSDL2 HSPA1A IL32 KLRK1 KRT5 LONP1 MAP2 MB MEP1A MFGE8 MME MPHOSPH8 NFATC3 NRP1 OTUD7B PPP1R9B PSMG3 RBKS RGCC RPE RSPO1 S100A12 SCRIB SERPINA5 SERPINH1 SLAMF8 SMAD1 TCN1 TNFRSF13C TNFRSF21 TNIP1 UBE2L6 VWF

Column: 12967_2024_5663_MOESM3_ESM.pdf-57-SNX15
Genes (64): ADGRF5 AK2 APOA2 C9 CALCOCO2 CD2AP CD70 CDH2 CLEC5A CLGN CLPP CPQ CRACR2A CXADR CXCL6 DAAM1 DNAJC21 ELN ESM1 F10 FABP6 FCRL6 FNTA GCG IL12RB1 IL13RA1 IL1B IL22 ITGAM L3HYPDH LAT LRG1 LRRFIP1 MYDGF MYO9B NBN NMNAT1 ODAM OMG P4HB PALM3 PINLYP PLG PLXNA4 PPP3R1 PRG3 PROS1 PSG1 RTN4IP1 S100A13 S100P SEPTIN8 SNAP29 SNCA SPRR3 STK11 TARBP2 TBC1D5 TCL1A TNFRSF11B TSC22D1 VTI1A WDR46 ZBP1

Column: 12967_2024_5663_MOESM3_ESM.pdf-58-ATP6AP2
Genes (65): AKR1B1 AMOTL2 AP3B1 APLP1 ARTN ASAH1 AZI2 BACH1 BCL2 BGN CA9 CALCB CC2D1A CD160 CD63 CIT CLC CLSTN2 CPPED1 CXCL9 ECHDC3 FCN2 FDX1 GDNF GLOD4 GRHPR HEXIM1 IDO1 IL36R KIF22 LAT2 LGALS3 LGALS8 LPCAT2 LTA LYPD3 MCEMP1 MCFD2 MECR MOCS2 NCAM1 NPTX1 OMD PBLD PFDN2 PGD PRKAR2A PROC PTN PTPRC RECK REG4 RNF41 SERPINE1 SIRPA SLIT2 SYTL4 TACSTD2 TDRKH TRIM58 TSPAN1 WARS1 WWP2 YTHDF3 ZNRD2

Column: 12967_2024_5663_MOESM3_ESM.pdf-59-ATP5IF1
Genes (65): ADGRE1 AMY2B ANXA3 AP1G2 BAX BCR CCL26 CCN1 CD99 CDC42BPB CDSN CEP170 CGREF1 CHMP6 CR1 DAB2 DLG4 DNAJB14 DRAXIN DSCAM EHBP1 EIF2AK2 EPCAM F2R FEN1 GCNT1 GIP HNRNPK IFNGR2 IL15RA IPCEF1 KRT8 LGALS4 LMNB1 LY9 MAGED1 MARCO MAVS MMP10 NOS1 NPL PARK7 PREB PRRT3 PSAPL1 PSME2 RAB10 RAB27B RAB44 RALY ROBO1 RP2 SAMD9L SERPINA1 SERPINB1 SKAP2 SOD2 SPTLC1 STC2 STX3 STXBP1 TFRC TIPE2 TXLNA VSTM1

Column: 12967_2024_5663_MOESM3_ESM.pdf-60-CLEC11A
Genes (65): AHCY APOC1 APOL1 CAMSAP1 CCN4 CDHR1 CEMIP2 CNDP1 COQ7 CORO1A CRISP2 CTF1 CTSB CXCL11 DCBLD2 DCTN6 DPP7 FBP1 FLI1 FLT4 GCC1 GP2 HS1BP3 IDI2 IL15 IL1R1 KLRF1 LIFR LILRA2 LRPAP1 LTA4H MDH1 METAP2 MKI67 MTIF3 MTSS1 MUC13 MYOM3 NEDD9 NENF OLFM4 PAFAH1B3 PLXNB3 PON1 POSTN PRELP PRKAB1 PRKRA PSRC1 PTPRN2 RABEP1 RBPMS2 SELP SOD1 SOST SPAG1 SPART SPINK4 SPRY2 SRPX STIP1 TANK TIMM10 TXNRD1 USP8

Column: 12967_2024_5663_MOESM3_ESM.pdf-61-PRUNE2
Genes (65): ADA AGRP AIF1 ANXA1 ANXA11 ARHGEF1 ATG16L1 ATRN AXIN1 CACYBP CCL27 CDNF CEBPA CHI3L1 CIRBP CNP COMMD1 DAPK2 EFHD1 EIF4EBP1 ENG ERBIN ERI1 ERP29 FABP2 FKBP4 GOLGA3 GYS1 HBEGF HS6ST1 IL31RA ITGB1 KLK13 LAP3 LIF MAP2K1 MAP3K5 MLN MSRA MZT1 NACC1 NFYA NID1 PAPPA PCSK9 PCYT2 PDIA3 PDIA4 PLEKHO1 PQBP1 PRKAR1A PTPRB PTTG1 RCC1 SDCCAG8 SIGLEC7 SIRT2 SMPD1 SMTN SUSD1 SWAP70 USP25 WFDC12 WFIKKN1 YARS1

Column: 12967_2024_5663_MOESM3_ESM.pdf-62-VPS37A
Genes (65): ABRAXAS2 ACOT13 BAMBI BIN2 CACNB3 CAMKK1 CASP1 CD48 CDKN1A CEACAM21 CEP85 CLEC1A COX6B1 CPB2 CXCL3 DNAJB2 EBAG9 FARSA FOXJ3 FXN GPI IL7 ING1 INPPL1 IRAK1 KIR2DS4 KRT19 LHPP LRP1 LYN MAPK9 MATN2 MIF MTHFSD NAA80 NHERF1 NIT1 NSFL1C NUDT16 PDLIM7 PHACTR2 PLB1 PPCDC PRDX6 PTH PTPRF PTPRK QSOX1 RAB6A RNASE10 SERPINI2 SNU13 SNX5 SPRR1B STX6 TFPI THTPA TIGAR TPD52L2 VAMP8 VAT1 VEGFD VPS53 VSIR ZFYVE19

Column: 12967_2024_5663_MOESM3_ESM.pdf-63-CNPY4
Genes (65): ACYP1 ADAMTS4 ADGRV1 ANXA10 AP2B1 ASPSCR1 BCL2L15 C6orf58 CA2 CAPS CCL15 CCL17 CCL4 CDC27 CMC1 CTSF DAG1 DECR1 DNAJB1 EGFL7 ENTPD6 FST GAL GAS2 GATD3 GMFG GORASP2 IFT20 ILKAP KDR KLF4 LAYN LTBP2 MAPRE3 MARS1 MDK MEPE METAP1D MPI MPRIP NDUFS6 NFE2 NFKB1 NFU1 NHERF2 NOTCH2 PPP2R5A RAB11FIP3 RRAS SCT SHMT1 SIGLEC5 SIL1 SNAP23 SPINT2 TCTN3 TJAP1 TNFAIP8 TNR UBXN1 UFD1 VAMP5 WASF1 WFDC1 YES1

Column: 12967_2024_5663_MOESM3_ESM.pdf-64-LTO1
Genes (65): AIDA AK1 AKR1C4 ATXN2L C1QTNF9 CD207 CELA2A CEP43 CES3 CIAPIN1 CLSTN3 COMT CRTAC1 CST5 DCTN1 DNPH1 DPP4 DTD1 ECI2 EIF4G3 ENPP5 F13B FCRL3 GBA1 GFRA3 GGACT GGCT GMPR2 GNLY GRP HARS1 HSD17B14 ICAM4 IL17C IL20RA ITGB1BP1 JUN KAZN KIFBP LAMTOR5 NAGA NDUFB7 NMT1 NOTCH1 NRTN NUDC OGFR PADI2 PPP1R2 PRKG1 PTGES2 PTPN1 REEP4 SCG2 SELL SERPINB6 SH3BP1 SLC51B SSB TIMP3 TINAGL1 TK1 TNFSF11 TNFSF8 TRDMT1

Column: 12967_2024_5663_MOESM3_ESM.pdf-65-GLRX5
Genes (65): ANXA5 ARHGAP45 ARHGEF12 ATP6V1G1 BANK1 CD28 CDH17 CDH23 DBN1 DBNL DDHD2 DGKA DKK1 DKK3 DMP1 DNPEP FAM13A FCGR3B GDF2 GLRX GNE GRSF1 HDAC9 HTRA2 IKBKG ITGAL KLK1 LACTB2 LEO1 LILRA6 MAN2B2 MASP1 MESD MPIG6B MRPL58 NCLN NME3 OPLAH PCBP2 PEPD PFKFB2 PGLYRP2 PIBF1 PLA2G7 PMM2 PPIB PPP1CC PPP1R14A PSME1 PTGR1 PTRHD1 SAA4 SART1 SCGB3A2 SH2B3 SLC16A1 STX16 SUGP1 TBCA TDO2 TF TMPRSS5 TOR1AIP1 TXNDC9 VWA1

Column: 12967_2024_5663_MOESM3_ESM.pdf-66-YWHAQ
Genes (65): ADAMTS16 AGR3 AKT1S1 AP3S2 ARL13B ATXN3 BIRC2 BOLA1 C1QTNF1 C2orf69 CA3 CABP2 CACNB1 CD101 CDC26 DCTN2 DKK4 DNAJB6 DNAJC6 DNAJC9 DOK2 DSG3 EPO EVI5 FCRLB FDX2 FGF9 FOLH1 FOXO1 GC GOPC HLA-A HPCAL1 HSD17B3 ICA1 IMPACT ITPR1 MED18 MICALL2 MINK1 MMP3 MYBPC2 NFX1 NPTXR PDAP1 PIKFYVE PLA2G1B PLCB2 PNLIP PSMD9 PTEN RAPGEF2 RCOR1 RIGI RILP SERPING1 SFTPA1 SLURP1 SNAPIN SORT1 STAT2 SUSD5 TTR VCAM1 YOD1

Column: 12967_2024_5663_MOESM3_ESM.pdf-67-TRIM25
Genes (64): ADAM23 ARF6 BLVRB CD163 CD69 CD86 CD93 CELA3A CLTA CNTN2 CNTNAP4 CTRC DCTD DIABLO DPEP1 DYNLT3 ELAC1 FADD FOXO3 GABARAPL1 GOT1 GRAP2 GSR GTPBP2 HMCN2 HPGDS HSPB1 IGDCC4 IGFBP3 IRAK4 KLK10 KLK11 KLK14 KRT14 LRP2BP MERTK MITD1 MRPL46 MYCBP2 NAGK NAMPT NEXN NGRN NUB1 NUMB OTUD6B PLA2G10 PLXNB2 PMVK PVR RBP1 RWDD1 SEPTIN9 SH2D1A SNAP25 SNX2 SPRING1 STK4 TCN2 TGFBI TP53 TRIM5 TSC1 ZBTB16

Column: 12967_2024_5663_MOESM3_ESM.pdf-68-TWF2
Genes (65): AAMDC ADAMTS13 ARHGAP25 ATXN10 BDNF BLOC1S3 BRAP C1orf116 CASP7 CCL13 CCL8 CD5L CD84 CFHR4 COL24A1 CPVL CSPG4 CTSV CXCL5 DAPP1 DFFA EREG FASLG FHIT FKBP14 FLT1 GP6 IFIT1 IGDCC3 IL17RB IST1 ITGB1BP2 KLB LZTFL1 M6PR MANF MAP2K6 MAX MYOM1 NCK2 NFAT5 NINJ1 NMI NRGN NUBP1 OXCT1 PADI4 PAGR1 PBK PDE5A PDGFB PF4 PODXL2 PTPRH SERPINF2 SLA2 SLC27A4 SNX9 ST13 TBC1D23 TRAF3 TYMP UHRF2 USO1 VCAN

Column: 12967_2024_5663_MOESM3_ESM.pdf-69-LCN15
Genes (65): ALDH5A1 APP ARAF ATP2B4 ATP6V1F BLOC1S2 BNIP2 BTC CASP10 CASP2 CCDC50 CETN3 CLEC4C CRKL CRTAP CSF2RA CSF2RB CXCL1 DXO EIF2AK3 EIF4B EIF5A ELAVL4 ENDOU F2 FAM3D FKBP5 GCLM GIMAP8 GP5 HGS HMOX1 IFNAR1 IFNL2 IL36G IL3RA JPT2 KLK6 LAIR2 LUZP2 MAP4K5 MRPL28 MUC2 NFATC1 OSMR PAIP2B PCDH17 PDCD1LG2 PKD1 PNMA1 PRDX5 PSTPIP2 SCGB2A2 SEC31A SLAMF1 SMAD2 SSH3 STAT5B TARS1 TIA1 TMEM106A TNC TPSD1 VASP WNT9A

Column: 12967_2024_5663_MOESM3_ESM.pdf-70-TBCC
Genes (65): AARSD1 AGR2 AKR7L ALDH2 ARB2A ARHGEF10 C1QTNF5 CD244 CD58 CDC37 CEP290 CERT1 CETN2 CHM COX5B CPXM1 CRTAM CRYM ELOB ENO1 F11 FCGR2B FGD3 FKBP7 FKBPL GGT5 HDGF IL20 ITGB7 KDM3A LATS1 LDLRAP1 LRRC38 LRTM2 MANSC4 MGMT MRPS16 MTSS2 MYL4 MYOC NARS1 NXPH3 PAK4 PCSK7 PDGFA PDP1 PRAME RBPMS REG3A RILPL2 ROR1 RRM2B S100A4 SEMA3G SEPTIN7 SIRT1 SMS STX7 SYAP1 TIMM8A TIMP4 TMCO5A VMO1 VPS4B XRCC4

Column: 12967_2024_5663_MOESM3_ESM.pdf-71-TRIM24
Genes (65): ACP6 ANGPTL3 ATG4A BAG6 BMP4 BRK1 C1orf56 C8B CA13 CCNE1 CDC25A CDK5RAP3 CHIT1 CMIP COL1A1 CTSH CX3CL1 DENND2B DRG2 EPHA4 FLT3 FOLR3 FZD8 GALNT5 GPR15LG HIF1A HMGCL HSP90B1 IFNL1 IL17RA IMPG1 KIR3DL1 KITLG LAMP2 LEFTY2 NCAN NDST1 NEB NID2 NTF4 OPHN1 PCDH7 PDLIM5 PECAM1 PGR PKN3 PLPBP PPM1F PPP1R12B PRTFDC1 PSMD1 PSMG4 PYDC1 RAB3GAP1 RASGRF1 RBP2 SERPINA4 STAMBP STXBP3 TBCB TNXB TPSAB1 TTF2 TTN TXN

Column: 12967_2024_5663_MOESM3_ESM.pdf-72-CES2
Genes (65): ADAM15 ADGRE5 AKT2 ALPI ARNT ASS1 ATF2 BCAT1 BCL2L1 BTD C7 CASP3 CBLIF CDON CHL1 CHP1 CLEC12A CLEC2L CRIM1 DBH DGKZ DKKL1 EIF1AX ENPP7 ENTPD2 F3 FCGR2A FGFR4 FXYD5 GART GET3 IFNG IGBP1 INSL5 ITGA6 ITGB2 ITGB6 KLK12 KLK7 LACRT LILRB1 LRRC37A2 LSM1 MAPK13 MCEE MINDY1 MUC16 NAA10 NEDD4L NPR1 NRP2 PCDH12 PPBP PTPN6 RASA1 ROBO2 RPS10 SERPINE2 STAM TMOD4 TRAF2 UNC79 VASH1 VEGFC WAS

Column: 12967_2024_5663_MOESM3_ESM.pdf-73-PEAR1
Genes (65): ACTA2 ACTN4 ANXA4 ATP5PO B3GAT3 C2CD2L CA4 CALCOCO1 CD276 CDKL5 CHLSN CHMP1A CHRDL2 CLEC4M CLSPN COL9A2 COMMD9 COPB2 CPA4 CR2 CREBZF CRYZL1 DHODH DHPS DNAJA1 ECSCR EIF4E ERCC1 FAP FCRL2 FGL1 FIS1 FLRT2 IGSF21 ITGAX LTB MELTF MYH4 MYL1 NECAP2 NOP56 OBP2B PAEP PMS1 PROCR PRSS22 PTK7 RABGAP1L RFC4 SCGN SCN3B SDHB SLITRK1 SOX9 SRC STK24 TGFB2 TIMP2 TMED8 TMEM25 TRAF3IP2 TXNL1 UBE2Z VSTM2B WASF3

Column: 12967_2024_5663_MOESM3_ESM.pdf-74-PACS2
Genes (65): AMBN ARMCX2 B4GAT1 BMP6 CASQ2 CDH1 COMP CSF1R DAND5 DCUN1D1 DGCR6 DIPK2B DNM1 DOK1 DPP10 ECM1 EDAR EPN1 FGFBP1 FOSB GAGE2A GIT1 GPC5 HAGH HDDC2 HTR1B IGF2BP3 IGHMBP2 IL17A IL17D IL3 IL6R INPP1 KIR2DL2 LILRB5 LIPF MAEA MAMDC4 MCTS1 MMP13 NT5C NTRK2 PAFAH2 PDRG1 PKLR PLA2G4A PSPN PYY RHOC RLN2 SERPINA11 SEZ6 SF3B4 SHD SMARCA2 SSNA1 SUGT1 SV2A TBL1X TFAP2A VAV3 VIM VIPR1 YJU2 ZNRF4

Column: 12967_2024_5663_MOESM3_ESM.pdf-75-ITIH3
Genes (64): ABCA2 ACADSB ADRA2A AKAP12 APPL2 ARL2BP ASRGL1 BRDT CA1 CD2 CD34 CDH15 CNGB3 COL4A4 CPOX CRADD DDR1 DSG4 EGF EPHX2 FGF7 FGFBP2 GABARAP GAD1 GALNT2 GALNT7 GIPC3 GRIK2 HGFAC HK2 HRC IDS IL33 LAMB1 LAMP1 LILRB2 LRRN1 MAP1LC3A MAPT MDGA1 MGLL MMP1 MORF4L2 MST1 NCS1 NDUFA5 NELL2 NLGN2 PCDH1 PHYKPL PLAU POLR2A PTPRZ1 SCARF2 SPRED2 SPTBN2 STEAP4 STOML2 THRAP3 TP53BP1 TPM3 TYRO3 USP28 WASL

Column: 12967_2024_5663_MOESM3_ESM.pdf-76-CADPS
Genes (64): ADAMTS1 AFP AIF1L ANGPTL7 ATP6V1G2 BCL7B BEX3 CA12 CACNA1H CAT CD14 CEACAM3 CRX CST6 DCC DEFB116 DOC2B DTX2 EFNB2 FMR1 GMPR GZMH HRG HS3ST3B1 HSBP1 ICAM3 IGF1R IKZF2 IL2RB IL5RA IVD KLKB1 LARP1 LILRA3 LYPLA2 MILR1 MMP15 OGA OGT PRSS27 PSMA1 PTH1R PTPRR RANBP1 RARRES1 REST REXO2 S100A16 SAFB2 SATB1 SEPTIN3 SERPINB9 SEZ6L2 SLC13A1 SLC44A4 SPP1 STAU1 TARM1 TBR1 TPPP2 TSPAN8 TSPYL1 XIAP ZP3

Column: 12967_2024_5663_MOESM3_ESM.pdf-77-ADAMTSL4
Genes (63): ABHD14B ADCYAP1R1 AMFR ANKRD54 APOE BABAM1 BTLA CARHSP1 CASP8 CD1C CD226 CDC123 CDKN2D CHAC2 CHEK2 CLIC5 CNPY2 CNTNAP2 COL3A1 CRH CTSE CXCL12 DCDC2C DNAJB8 ENSA EPPK1 ESPL1 F12 FCER1A GAD2 GFRA2 GFRAL GJA8 GLYR1 GNAS HEPH IL25 KIRREL1 KLK15 KYAT1 MBL2 OMP PARD3 PFDN6 PGA4 PIK3AP1 PRDX2 PTX3 RAB2B RAB33A RABEPK RAD23B RAD51 RALB RPA2 SAT1 SDC4 SDK2 SESTD1 SH3GLB2 UGDH UROD USP47

Column: 12967_2024_5663_MOESM3_ESM.pdf-78-MYBPC1
Genes (64): ACADM AKT3 AMIGO2 ARHGAP1 ARID4B ART5 BPIFB1 BRD3 BRSK2 C1QTNF6 CCDC134 CCL28 CD200 CD33 CLEC3B CPA2 CPB1 CXCL14 DENR DLGAP5 ENPP2 FES FGF5 FUT8 GAMT GP1BB GRK5 GSTP1 ICOSLG IL10RA ITM2A KAZALD1 KIR3DL2 LHB LPP LRFN2 MED21 MRI1 MTHFD2 MUCL3 NAPRT NFIC NGFR OSBPL2 PDGFRA PDIA5 PITHD1 PPM1B PPME1 PTPRM PXDNL S100A3 SCARB1 SCGB3A1 SCRN1 SLAMF7 SPARC SUSD2 TGFBR1 TNFSF13 TPRKB TREML1 UPK3A ZNF830

Column: 12967_2024_5663_MOESM3_ESM.pdf-79-MAPKAPK2
Genes (63): ACAN ACP1 ACRBP AGT ARG2 ARHGEF5 ASPN C9orf40 CBLN1 CBLN4 CCN2 CD209 CD300LG CDH6 CEACAM20 CGN CHRM1 CPA1 CPAP DDX25 DNAJA4 DRC8 ECE1 EDNRB FAM171A2 FBN2 FZD10 GBP2 GHRHR GKN1 GSAP GZMB HBQ1 HDAC8 HNF1A IL31 ITGA2 ITIH5 ITPA LSM8 MAGEA3 MFAP3 MFAP4 MLLT1 MORN4 MYH7B NAP1L4 NCR3LG1 NTF3 OPTC PSMD5 RAB39B SAXO6 SCG3 SCN2A SH3GL3 TAP1 TLR2 TPPP3 TRIM21 TSNAX VCPKMT VPS28

Column: 12967_2024_5663_MOESM3_ESM.pdf-80-TBC1D17
Genes (65): AHSP ANGPT1 AOC1 ARFIP1 ATP1B2 B3GNT7 BCAM BLMH BMAL1 BRD2 C1GALT1C1 CCT5 CD109 CDA CENPF CEP164 CHGB CSF2 CSNK1D DYNC1H1 ERVV-1 EXOSC10 FABP9 FRMD4B FUCA1 GATA3 GPIHBP1 HBZ HIP1 IL13RA2 IL1A IL36A IL5 ITGB5 LAMA1 LYPD8 MORC3 MRPL24 MYL6B NGF NMRK2 PODXL PPT1 PRKCQ PRL PSCA PTPN9 RANGAP1 RBM17 RGS10 RNF5 SAT2 SEMA7A SERPINA9 SOX2 SYT1 TACC3 TADA3 TG THBS2 TIE1 TREH TSPAN7 TYRP1 UBE2B

Column: 12967_2024_5663_MOESM3_ESM.pdf-81-TEX101
Genes (65): ADD1 ADGRE2 ALMS1 AMDHD2 ANKMY2 ARG1 ARHGAP30 ART3 ATP1B1 ATP1B4 BCL2L11 C1QBP CD200R1 CD248 CDH22 CLU COL5A1 CRIPTO CTRL CYB5A DCN DCTPP1 EXTL1 FOLR1 FSHB GBP6 GFOD2 GLT8D2 GNPDA1 HMGCS1 IGFBP7 IL6ST IMPA1 JMJD1C KCNC4 KIAA0319 KIAA1549 KIF20B KLRC1 KRT6C MAN1A2 NFKB2 NME1 NUDT10 NUDT15 OFD1 PCDHB15 PDGFRB PPIF RAB37 RBM19 S100G SIGLEC9 SLC34A3 SLITRK6 SOWAHA STX5 SYNGAP1 TEF TNN TOP1MT TP53INP1 VWC2L ZCCHC8 ZP4

Column: 12967_2024_5663_MOESM3_ESM.pdf-82-ZNF174
Genes (65): ANGPT2 ARHGAP5 ARID3A BTN1A1 CA11 CCS CD40LG CD82 CEP350 CSNK2A1 CSRP3 CXCL8 DCLRE1C DIPK1C DPEP2 DUSP29 EDF1 EP300 FGF16 FRMD7 GIMAP7 GPA33 GTF2IRD1 HMBS IL10 IL34 IL4 ISLR2 ISM2 KCNH2 KIAA2013 KIR2DL3 LXN LY75 LYZL2 MEGF11 MEP1B MYOM2 NAGPA NFASC NOS2 NRXN3 NUP50 NXPE4 PI16 PNPT1 POMC PPP1R14D PRR4 SKIC2 SLC12A2 SPINT3 STX1B SULT1A1 TAB2 TCP11 TEK TERF1 TLR1 TLR3 TPBGL TRIM40 TRPV3 VTA1 XPNPEP2

Column: 12967_2024_5663_MOESM3_ESM.pdf-83-ATXN2
Genes (64): ACOX1 ADGRD1 AHSA1 ANGPTL1 APRT CAPN3 CASP9 CCL11 CD177 CD3D CD3G CDK1 CEACAM1 CLASP1 COL28A1 COL9A1 CSH1 CTSC CUZD1 DDX53 DNLZ EDEM2 EDIL3 EHD3 ENO2 EPHA10 FGF3 FHIP2A FLT3LG IFIT3 IL12RB2 JCHAIN KIRREL2 KLK3 KLK4 LYAR LYPD1 LYVE1 MAG MANEAL METAP1 MORF4L1 MRPL52 MYL11 NDRG1 PCARE PDIA2 PECR PRC1 PRSS2 RNF168 RNF31 RTBDN RTKN2 SFTPD SH3BGRL2 TJP3 TMEM132A TNFSF12 TNNI3 TPMT TSLP VSIG10 VTCN1

Column: 12967_2024_5663_MOESM3_ESM.pdf-84-ACRV1
Genes (64): ADGRB3 AKR1B10 APOB APOH CACNA1C CCL24 CD164L2 CEND1 CEP112 CPLX2 CREB3 CRYBB2 CTRB1 DDI2 DDX39A DDX4 ENOPH1 ENPEP ERBB3 FAM3B FGF2 FGF20 GADD45B GBP4 GFAP GLP1R GNPDA2 GSTM4 HYAL1 ICAM5 IL2 IL9 INPP5J INSL3 INSL4 KRT17 MAP1LC3B2 MATN3 MYO6 NPPB NXPH1 PER3 PFDN4 PLCB1 PNLIPRP1 PNMA2 PPY PRKAG3 PVALB RAP1A RNF43 SCIN SCP2 SIGLEC15 SIRT5 SLC28A1 SLIRP SNED1 SPINK5 SSBP1 TGFBR3 THSD1 TMED1 TMPRSS11B

Column: 12967_2024_5663_MOESM3_ESM.pdf-85-CCL25
Genes (64): ACSL1 ADAMTSL5 AGER ANKRA2 ANPEP BATF BHLHE40 CA7 CA8 CASP4 CD3E CDH5 CEACAM5 CIMIP4 CINP CLNS1A CNTF COPE CORO6 DCUN1D2 DUOX2 EIF5 ESR1 FGF12 GAS6 GID8 GLI2 GRIN2B HRAS IFNW1 IGLON5 IL13 IL17F INSR LELP1 LMOD2 MN1 NPHS2 NPTN NUDT2 PDE4D PDXDC1 PLXDC1 PPIE RANBP2 REG3G RGL2 RICTOR RUVBL1 SCN3A SLC1A4 SLC39A14 SMPD3 SMPDL3B SPESP1 SPINK8 TMED4 TUBB3 UBAC1 UNG VGF VSTM2L VWA5A ZNF75D

Column: 12967_2024_5663_MOESM3_ESM.pdf-86-MMUT
Genes (64): ABO ACE AMPD3 ATF4 BHMT2 CALB1 CBX2 CCAR2 CCL2 CCND2 CGA CLPS CLSTN1 DARS1 DDA1 DDX1 DHRS4L2 EGFLAM EPGN FAM171B FKBP1B GABRA4 GGA1 GSN GSTT2B GUK1 H2AP HMMR ID4 IL18RAP IL22RA1 LILRA4 LYSMD3 MFAP3L MNAT1 MTPN NEK7 NEO1 NLGN1 NPHS1 NT5C3A PDCD6 PDE1C PGM2 PMCH PRSS53 RGMA RGS8 RLN1 RRP15 SEMA4C SLC4A1 SMAD3 SPARCL1 TET2 TMPRSS15 TNPO1 TPSG1 TPT1 TSHB TST UNC5D WIF1 ZPR1

Column: 12967_2024_5663_MOESM3_ESM.pdf-87-CDH4
Genes (61): ANK2 ATP6V1D BRD1 BRME1 BSND CAMLG CCDC28A CEACAM18 CEP152 COL2A1 CPTP CRYGD CTNNA1 DEFB118 DLL4 DOCK9 ENOX2 EVPL GNGT1 GPR158 GUCY2C HADH HLA-DRA HTR1A ICAM2 IGFL4 IL20RB IL21R IL33R KHDC3L MYL3 NECTIN1 PALLD PCNA PM20D1 PNLIPRP2 PPM1A PRKD2 RAB6B RAC3 RBM25 REG1A REG1B REPS1 RIPK4 S100A14 SAP18 SERPINA12 SEZ6L SHC1 SHPK SLK SUMF1 TAGLN3 TCL1B TFF2 TOP1 TSPAN15 TXK UBQLN3 UROS

Column: 12967_2024_5663_MOESM3_ESM.pdf-88-SMC3
Genes (65): ACY3 AFAP1 APOA4 APOBR ATP1B3 ATP5F1D BCL7A BST1 C1QL2 CALY CDAN1 CHAD CLINT1 CRHR1 CRISP3 CRNN CSPG5 CTLA4 CYTH3 DUSP3 ENTPD5 FGF19 FOS FUT1 GALNT10 GIPR GPHA2 GPNMB HEBP1 IL1R2 ITIH1 IZUMO1 KCNIP4 KEL LAG3 LMOD1 LPO LRP2 LRTM1 MTR NEFL NPTX2 NRN1 OTOA PGLYRP4 PHLDB2 PRR5 ROBO4 RPGR SAG SCGB1A1 SEMA6C SERPINB5 SERPINI1 SHH SMPDL3A SNX18 SOD3 ST8SIA1 THAP12 TMED10 UPK3BL1 UXS1 VSIG10L YY1

Column: 12967_2024_5663_MOESM3_ESM.pdf-89-KLHL41
Genes (38): ACTN2 AGBL2 AMIGO1 AXL BCAT2 CLEC10A CYP24A1 EDDM3B EPB41L5 ERC2 EVI2B FGF6 FH GH2 GPR101 IL11 IL24 IL2RG ITPRIP KIAA1549L L1CAM LPA MOG NAAA OSTN PDCL2 PRDX1 PSMC3 RELB RNF4 RYR1 SCN2B SELPLG SERPINC1 TGM2 TLR4 TP73 TRIM26

Column: 12967_2024_5663_MOESM3_ESM.pdf-90-Unnamed_0
Genes (24): APOF BTN2A1 CKAP4 CNDP1 CTSO DLL1 DSC2 EPHA1 EPHA2 FAM3C FGFR2 GGH HAVCR2 INHBB NECTIN2 NPC2 PTGDS RELT SERPINA7 TAFA5 TNFRSF19 TNFRSF1A TNFRSF1B TNFRSF4

Column: 12967_2024_5663_MOESM3_ESM.pdf-91-EFNA4
Genes (65): AGRN ALCAM ASGR1 ATRAID B2M CCER2 CD27 CD300E CD302 CD59 CD79B CD83 CDHR5 CFD COL6A3 COLEC12 CSF1 CST3 CTSZ EFCAB14 EFNA1 EGFR FABP1 FCAMR FSTL1 GDF15 GFRA1 HLA-E HSPG2 IGFBP4 IL10RB INHBC KRT18 LAIR1 LAMP3 LGALS4 LTBP3 LTBR LY6D NBL1 NECTIN4 NPPC OCLN OGN PI3 PIK3IP1 PLA2G15 PRG2 PSAP RNASET2 RNF149 SHISA5 SIRPB1 SPINK4 SPON2 SUSD4 TGFBR2 TMPRSS11D TNF TNFRSF10B TNFRSF12A TNFRSF14 TNFRSF8 VWC2 WFDC2
